Paper: PMC8473587
Gene lists read by software from the paper's tables and supplementary files (Rummagene). Names were converted to human gene symbols, whatever the organism studied; row order is not kept.

Column: v1.xml-Table_1-Functional_category_of_target_gene
Genes (80): ABCA1 ACER2 ADORA2B ADRB3 AIFM1 ASNS ASS1 BAX BBC3 BNIP3 CAT CERS5 CERS6 CPT1C CROT CTSD CYP19A1 DDIT4 DHRS3 DPP4 DPYSL4 DRAM1 ENO3 FDXR FUCA1 FXN G6PC1 GLS2 GMPS GPX1 GYS2 H6PD HAMP HK2 HMGB1 IDH1 IGF1R IGFBP1 IGFBP3 ISCU LIMA1 LPIN1 MAP1LC3A MDM2 NOS2 NOX4 NR0B2 PANK1 PC PCK1 PDK1 PDK2 PEG3 PFKFB3 PFKFB4 PHGDH PLK1 PLK2 PML POLG PON2 PRDM16 PTEN RRAD SCD SCO2 SIRT1 SIVA1 SLC25A28 SLC7A11 SLC7A3 SOAT1 SPP1 STK11 TCEAL1 TET2 TFAM TGM2 TIGAR TP53INP1
